Paper: PMC12043635
Gene lists read by software from the paper's tables and supplementary files (Rummagene). Names were converted to human gene symbols, whatever the organism studied; row order is not kept.

Column: Table1.xlsx-Sheet1-Gene_Symbol
Genes (600): IL6, PDHA1, GSTZ1, PGK1, MB, ATM, TYMP, CYP26A1, NTS, CACNA1S, EPO, PON1, MAOA, APOC3, F12, ESR2, PC, ACHE, HIBCH, HSPG2, TYR, SUCLA2, RBP4, CASP8, CNR1, SULT1A3, KYAT1, GPX1, FAH, IGF2, UGT1A3, ABCC2, AMPD3, HAL, EGFR, NPY, KNG1, BDNF, TDO2, MT-CYB, QDPR, CD38, TNF, CYP1B1, UGT2B7, SLPI, APOC1, SLC16A1, ALDH9A1, ALDH1A2, SLC2A1, ASS1, FAS, FOXO3, ALPL, GSR, SLC9A1, GOT2, SLC5A8, MAT1A, TPO, PTPN11, AHSG, HP, BCKDK, MCCC2, COX5A, MEN1, CPT1A, PKLR, NR3C1, SOD1, CYP2C19, FTL, CYP4F2, CAV1, PRL, UROC1, OGDH, VKORC1, ACOX1, UGT1A7, APOA5, ABCB11, MAPK10, SOD2, POR, SFTPB, BCKDHA, PHYH, UGT1A1, PPARA, IRS1, CALCA, HPGD, ABCA3, CBS, GALT, TNFSF11, NOS3, HPD, ACTB, SRD5A1, CDKN2A, AGT, CXCL8, VDR, SLC17A5, CSF2RA, ALOX12, MCCC1, TAT, PPIG, CETP, HADHA, CCL5, GSK3B, CTNNB1, SCNN1G, SLCO1B1, ABCC4, STAT1, HMGCR, ALDH3A2, AKR1C4, NR0B2, IL1A, PYGM, CRYAA, INPPL1, DGAT1, AKT2, LEP, ALDH1B1, ALDOB, ETFA, ALDH2, PRPS1, CAT, PPARD, F2, HFE, MMP1, UCP1, HADH, G6PC1, ABAT, CYP17A1, GLDC, CS, UGT1A5, SLC4A1, GCDH, AOX1, MLYCD, NR1H3, SLC2A4, GH1, PTGS1, EPHX2, FFAR2, CYP24A1, IGF1R, GPT, TIMP1, HADHB, CYP21A2, CHKA, EHHADH, GRIA2, GRIA1, SCNN1B, SUOX, HTT, CCND1, ALAS2, NR1I3, FOXO1, AHCY, PCK1, ELANE, INSR, TF, CYP2E1, INS, CYP3A5, AKT1, IVD, GAMT, LBR, GNAS, MMP2, ENPP1, HBA1, ATP7A, ESR1, HK2, HLCS, AKR1C1, HMBS, ACACB, PTH, GLP1R, NDUFS4, ACSS3, PTS, NPPA, COMT, ACLY, GCH1, BLOC1S1, TSPO, MC4R, GPAM, SNCA, ADORA2A, HCRT, GLS, SLC2A3, PRKAA1, SLC9A3, AFP, CRAT, ADIPOQ, PIK3R1, PNPLA3, APOA2, CD36, SERPINE1, IGFBP3, MME, BRCA1, FABP4, GATM, MTR, PYY, PIK3C2A, NPC1, SDHA, CYP3A7, GCG, MCEE, CYP2D6, ETFDH, CSF1, CASR, MAPK1, IL1B, NOS1, OXA1L, PKM, DBH, NOS2, CPS1, TARDBP, ACADS, ASAH1, AKR1C3, CBLIF, AGTR1, PRKN, PCSK9, DNMT1, CYP27B1, ALDH6A1, PCCA, CYP11B2, CLCNKA, NAT2, REN, DSP, LIPC, SULT1A1, PARP1, RNASE3, AKR1A1, HMOX1, CSN1S1, LMBRD1, GHRL, GGT1, BRAF, SI, CYP27A1, CLOCK, SRD5A2, PLA2G1B, POMC, SUCLG1, MMP9, PDK1, UROD, MT-ND6, GSS, HSD17B1, ARG1, TCN2, IL2, B3GAT1, PNP, CD320, SREBF2, FECH, IFNG, GCSH, ALOX15, ALDH7A1, DDC, MMP3, NR1H2, SCD, NR1I2, RORA, CYP3A4, G6PD, BTD, GPI, FBP1, CCL2, PHGDH, IGF2BP2, CYP2A6, HIF1A, PDP1, ABCD4, FABP1, UGT1A4, SLC5A6, PLA2G4A, CDKN3, ABHD5, TFRC, NR1H4, APOB, PRKAA2, IDO1, RETN, SREBF1, MVK, LPL, MAPK8, TSHR, FBN1, TKT, HLA-B, ALB, TP53, SULT1A2, ASL, AGPAT2, ACAT1, PPARG, CPOX, SLC25A15, CTH, APOE, TPH1, PCK2, GHR, HBB, KCNJ1, APC, NAGS, SOAT1, BCHE, XDH, PIK3CA, ACADM, HGD, NFE2L2, UCP2, SARDH, MPO, FTH1, TBXAS1, PTGS2, PAH, AR, LIPE, KCNJ11, UPB1, SULT2A1, EPRS1, ALDH5A1, ACADVL, SELE, JAK2, LIAS, IL13, UGT1A9, SHBG, CRP, SLC6A8, ERCC1, ABCC1, IL5, EDN1, UGT1A10, SULT1E1, CA5A, UGT1A8, KCNJ10, ADSL, SLC25A20, GLA, FGFR4, CYB5A, HSP90AA1, STAT3, FGFR1, MTOR, GLUL, PPOX, HNF1A, HCFC1, FASN, ACAT2, DIO2, EIF2AK3, PLAT, FBP2, FOS, PLA2G2A, DBT, DPYS, CYP2C9, SOAT2, SLC6A3, CASP3, APOA1, HSD11B2, MMAA, AKR1C2, STAR, TGFB1, PIK3CG, PLA2G6, CYP11B1, PSAP, ACE, ABCG2, VEGFA, SDHB, HSD11B1, SERPINA1, PNLIP, COG2, PGR, FTCD, ADRB2, LIPA, TNFRSF11B, ICAM1, MAOB, ABCB1, HMGCL, MAPK14, CYP4V2, ELN, TSC2, FFAR4, IL4, MMAB, SLC10A1, ALDH1A1, BMP2, ABCC8, CFTR, FFAR3, CYP2B6, WNK1, MMADHC, LDLR, KRAS, BPGM, CES1, KYNU, GALC, EPM2A, VLDLR, ACSS2, DPP4, AMN, ACSS1, CYCS, FABP2, ADA, PRODH, SLC52A2, NAT1, TALDO1, BMP6, IL10, JUN, LTC4S, TH, PCCB, PHKA2, PRKAB1, ARSA, AHR, GUCY2C, CCK, SQSTM1, KL, GAPDH, FXN, TLR4, PTPN1, CD4, AMT, SERPINA6, UGT1A6, ACP5, VCAM1, RRM2B, LEPR, CYP19A1, AMACR, PTEN, KCNJ5, CBR1, AGK, COX4I1, FAAH, MMUT, IRS2, SLC22A5, ACSM3, IGF2R, UGT2B15, NQO1, GOT1, BGLAP, MYC, ACY1, CYP7A1, OTC, CPT2, APP, RYR1, LDHA, ALDOA, HMGCS2, GRIA4, MMACHC, ANGPTL4, ABCA1, GSTP1, DLD, AKR1B1, DPYD, PLTP, UQCRFS1, ACACA, BCL2, LPA, TPMT, CYP2C8, IL18, NR3C2, TTR, SCARB1, CP, ALAD, ALDH3A1, OPLAH, FGF23, TNFRSF11A, LRP1, DYRK1B, PLA2G7, IGF1, ACSL4, TPI1, FGF21, ACO1, CYP1A2, STS, TTPA, MTRR, B2M, PTHLH, CSF2, APOA4, BCKDHB, HNF4A, ODC1, BSND, CA2, SPP1, GUSB, PEPD, SMPD1, FH, EPHX1, CYP1A1, HSD17B10, SERPINA3, ALOX5

Column: Table4.xlsx-diffSig_180-row
Genes (180): HK2, HPD, BCHE, CSF1, ACE, ABCC4, APP, CCND1, ALOX5, PLAT, ELN, TSPO, MAPK10, CCL5, TIMP1, FTL, NR1H3, B2M, ABCA3, SLC52A2, CLOCK, HSPG2, FAS, CD320, PRKAA2, GUSB, SOAT1, PIK3CG, DPP4, FAAH, DIO2, TP53, FFAR4, TYMP, IL10, PTGS1, SREBF1, QDPR, CD4, MYC, MT-CYB, HFE, BRCA1, SERPINE1, GSTP1, GLDC, SULT1A1, MAPK1, SLC2A4, NAT1, PNP, ABCC8, LDHA, HTT, APC, PYGM, PLA2G2A, VKORC1, TBXAS1, NPY, MT-ND6, FBP1, CXCL8, ESR2, GOT2, VLDLR, LPL, TSHR, LBR, HP, PNPLA3, MMP1, ACACB, ODC1, MMP9, ACY1, SERPINA1, KRAS, IGFBP3, NR3C2, SOD2, GLS, GPX1, HSD11B1, ACSS1, NPC1, IL1B, FASN, TCN2, BRAF, HMOX1, TGFB1, ADSL, PRKN, KCNJ10, SNCA, NOS1, HGD, GOT1, PRODH, SREBF2, SUCLA2, SLPI, IDO1, ACSL4, B3GAT1, RYR1, PLA2G6, ACP5, ACACA, HLA-B, CYP2E1, VCAM1, CASP8, HIF1A, AHCY, PLA2G4A, HSD17B10, NAGS, CCK, ALDH3A1, EGFR, CDKN2A, AR, SARDH, APOC1, CDKN3, SCNN1B, CP, PLTP, GRIA1, IL18, ALDH5A1, BMP2, PC, GPI, UCP2, PIK3R1, ALDH6A1, DSP, SLC9A3, HMBS, CETP, ALDH2, SPP1, ACSS3, APOE, CYP27B1, VEGFA, ACHE, CAV1, NOS2, MAPK8, CYP19A1, DPYD, GLA, RBP4, IGF2BP2, PDP1, TDO2, KCNJ11, TNFRSF11B, BDNF, CD36, MMP2, AGTR1, SCD, HMGCR, SLC2A3, TF, KYNU, STS, LIPE, ABCA1, CASP3, GRIA2, RNASE3, CFTR, ABHD5, SERPINA3
